Paper: PMC12272320
Source: Rummagene, which extracts columns of genes from supplementary tables. Genes are given as human symbols even where the study used another organism, and not in the table's order.

Column: CPT-118-337-s001.docx-0-Drug
Genes (11): TPMT NUDT15 CYP3A5 DPYD CYP3A4 CYP2C19 SLCO1B1 VKORC1 CYP2C9 CYP2B6 CYP2D6

Column: CPT-118-337-s001.docx-2-Supplementary_Table_S4_Genotype-predicted_phenotype_frequencies
Genes (10): CYP3A5 DPYD TPMT VKORC1 CYP2C9 NUDT15 SLCO1B1 CYP2B6 CYP2C19 CYP2D6

Column: CPT-118-337-s001.docx-3-1
Genes (8): CYP3A5 CYP2C19 CYP2B6 CYP2C9 SLCO1B1 CYP2D6 UGT1A1 DPYD

Column: CPT-118-337-s001.docx-4-Gene
Genes (5): CYP2B6 CYP2D6 CYP2C9 CYP2C19 CYP3A5
